Source: Rummagene, which extracts columns of genes from supplementary tables. Genes are given as human symbols even where the study used another organism, and not in the table's order.

Genes (10): F12, F2, F11, F10, F3, F5, F8, F9, ATP5PF, F7
Column: 41598_2025_Article_11566.nxml-Table_5-Function; 41598_2025_Article_11566.nxml-Table_6-Fn

Paper: PMC12432225
